Gene lists read by software from the paper's tables and supplementary files (Rummagene). Names were converted to human gene symbols, whatever the organism studied; row order is not kept.

Genes (5): MPP2, MPP3, NT5C2, MATN1, MPP1
Column: 41467_2024_48508_MOESM11_ESM.xlsx-Suppl_Fig_1e-Unnamed_1

Paper: PMC11109152
